Paper: PMC3679026
Gene lists read by software from the paper's tables and supplementary files (Rummagene). Names were converted to human gene symbols, whatever the organism studied; row order is not kept.

Column: pone.0066208.s003.docx-0-SA08
Caption: with the population structure results as the percentage of mis-assigned individuals was generally low (**Tables S3**)  Results of self-assignment tests for Bjerringbro. C1: BO1, BO2, BO4; C2: BO3; C3: BO5, BO6, BC1, BC2; C4: BC3; C5: BC4; C6: BC5; C7: BC6, BC7, BC8; C8: BC9.(DOCX)  Click here for additional data file
Genes (6): C2 C3 C4A C5 C6 C7
